Source: Rummagene, which extracts columns of genes from supplementary tables. Genes are given as human symbols even where the study used another organism, and not in the table's order.

Genes (163): TNFSF4, TYROBP, CXCL8, PDGFRL, CCN2, HLA-DQB1, CSF3R, IFITM1, CSF1R, FGF5, LILRB3, PPARG, CBL, PSMD14, FGFR3, ROBO3, IL20RA, BMP3, CXCL2, CCL26, PTK2B, INSR, KITLG, CCL3L3, FCGR3A, CXCL5, TNFRSF21, OSMR, FYN, CCL3, NR1H3, RFXANK, HDGF, SLIT2, ESRRG, BMP7, RNASE2, CMTM1, STC2, TNC, CDK4, CLEC11A, HLA-DRB4, TUBB3, AMH, PSMC2, ADA2, CSF1, PLCG1, IL24, BMP1, PSMC3, GRB2, CARD11, UCN2, FPR1, NR2F1, ENG, LTB4R, FAS, THRA, IFNA2, CTSE, ICAM2, SCG2, CD209, AKT3, IL18R1, PDGFC, PDGFRB, TNFRSF19, PLXNA2, LTBP3, HSPA4, EGFR, NRP2, VEGFC, CMTM7, IFNA14, CRLF1, CLCF1, IFNGR1, CCL4L1, PTHLH, GKN1, TNFRSF11B, HLA-DOA, PLXNA3, IL1RN, PLAUR, LIF, KRAS, PAK5, NRP1, RFXAP, SEMA5B, PDGFB, CMTM3, CCL11, SEMA4F, PSMD1, FCER1G, TGFBR2, IFNA21, S100A6, TNFRSF18, CCL8, IFNA10, SSTR1, FAM3B, KL, TGFB3, CCL2, PYY, IL11, SHC1, RAET1L, IL33R, IL36RN, GREM1, CXCR5, PSMC1, PLCG2, BID, SYK, GNRH2, VAV3, MAP2K2, GRP, C5AR1, PSMD2, ANGPT1, TGFBR3, CTF1, CAMP, EDNRA, RORA, CCL13, IL25, TNFRSF6B, VIPR1, KLRC2, IL15, CXCL1, NUDT6, CCN1, IFI30, ADIPOR2, ADRM1, TRH, HRAS, CXCL6, SDC1, SHC4, MR1, CTSB, SPP1, PLAU, CD81, FGFR1, NR2F6, ACVR2A, CRIM1
Column: aging-16-205782-s003.xlsx-Sheet1-Unnamed_1

Genes (14): SDC1, BMP1, PPARG, SPP1, CBL, PSMD2, CXCL2, CMTM1, PLCG1, MAP2K2, FAM3B, CRLF1, GRB2, CTSB
Column: aging-16-205782-s004.pdf-1-CTSE

Genes (5): VIRMA, METTL14, METTL3, WTAP, ZCCHC4
Column: aging-16-205782-s005.xlsx-Sheet1-Unnamed_2

Genes (20): GRB2, SDC1, CMTM1, STC2, CRLF1, PLCG1, CCN1, CTSB, VEGFC, INSR, SCG2, BMP1, CBL, PSMD2, NR1H3, PTHLH, TNFRSF6B, PPARG, TUBB3, MAP2K2
Column: aging-16-205782-s005.xlsx-Sheet1-Unnamed_3

Paper: PMC11131986
